Paper: PMC8400235
Gene lists read by software from the paper's tables and supplementary files (Rummagene). Names were converted to human gene symbols, whatever the organism studied; row order is not kept.

Column: polymers-13-02637.nxml--Gene
Caption: expression was measured by a quantitative polymerase chain reaction (RT-qPCR) using the customised primers (**Table 1**)  Sequences of customised primers for RT-qPCRIL1BIL6CXCL8ICAM1MMP2KDRNR2F2SNAI2GAPDHB2M
Genes (10): IL6 NR2F2 SNAI2 MMP2 KDR CXCL8 ICAM1 B2M GAPDH IL1B
